Source: Rummagene, which extracts columns of genes from supplementary tables. Genes are given as human symbols even where the study used another organism, and not in the table's order.

Genes (2191): AACS, AAK1, AATF, ABAT, ABCA1, ABCA12, ABCA7, ABCC11, ABCD3, ABCG1, ABCG2, ABI3BP, ABITRAM, ABRACL, ACACB, ACAD8, ACAD9, ACBD4, ACBD6, ACE2, ACER2, ACKR1, ACKR2, ACOT13, ACOT4, ACOT7, ACOX2, ACP3, ACP4, ACP6, ACSF2, ACSL5, ACSS3, ACTA2, ACTN1, ACTR3B, ACTR3C, ACTR6, ADAM12, ADAM15, ADAM33, ADAM9, ADAMTS3, ADAMTSL4, ADAP2, ADARB1, ADCK1, ADCY7, ADD1, ADGRF5, ADGRG1, ADGRG5, ADGRG6, ADGRL3, ADIPOR2, ADNP, ADORA2A, ADRA2A, AEBP2, AFF3, AGA, AGER, AGPAT5, AHDC1, AHNAK, AHR, AICDA, AIDA, AIF1, AIF1L, AK4, AKAP12, AKIP1, AKT3, ALAS1, ALDH16A1, ALDH4A1, ALDH5A1, ALDOA, ALG5, ALKAL2, ALKBH4, ALKBH5, ALOXE3, ALPP, ALS2CL, AMN, AMOT, AMOTL2, AMPD3, ANGPTL2, ANK3, ANKDD1A, ANKFN1, ANKRD10, ANKRD11, ANKRD13B, ANKRD24, ANKRD37, ANKRD44, ANKRD53, ANKRD6, ANKS1B, ANP32E, ANTXR1, ANXA11, ANXA3, ANXA4, ANXA8, AP3B2, AP3S1, AP5B1, AP5S1, APAF1, APBA1, APH1B, APIP, APLN, APOBEC2, APOBR, APOL4, APP, ARAP3, ARB2A, ARHGAP24, ARHGAP30, ARHGAP4, ARHGAP42, ARHGAP45, ARHGAP9, ARHGEF15, ARHGEF16, ARHGEF35, ARHGEF4, ARHGEF7, ARID3A, ARID3B, ARIH2, ARL16, ARL4C, ARL6IP1, ARL6IP6, ARLN, ARMC9, ARMH4, ARNT2, ARPC2, ARRDC1, ARRDC3, ARSB, ARSG, ARSI, ARSK, ART5, ARVCF, ASAH1, ASAP2, ASB4, ASIC3, ASPA, ASTE1, ASXL3, ATF3, ATG16L2, ATG4C, ATG4D, ATMIN, ATP1A1, ATP2A3, ATP2C2, ATP5MJ, ATP6AP1, ATP6V0A1, ATP6V0D1, ATP6V0E1, ATP6V1B2, ATP6V1C2, ATP6V1D, ATP9B, ATXN1L, ATXN2, AVIL, B3GNT2, B4GALT2, B4GAT1, BACH1, BASP1, BATF, BAZ2B, BBLN, BCAP31, BCAT2, BCKDHB, BCL6, BCL6B, BCORL1, BEST4, BFAR, BHLHE40, BICDL1, BICRA, BICRAL, BIN2, BIN3, BKGD, BLCAP, BLNK, BMAL1, BMP2, BMP6, BMX, BNIP3L, BOLA1, BPGM, BRAF, BRCA1, BRWD3, BSG, BTBD2, BTBD3, BTBD7, BTD, BTF3, BTG2, BTNL9, BUD31, BZW1, C10orf90, C11orf91, C15orf61, C16orf54, C1D, C1GALT1C1, C1QTNF3, C1QTNF7, C1orf21, C1orf226, C22orf15, C2CD2L, C2CD4D, C2orf72, C3orf52, C4BPB, C5, C5AR2, C6orf89, C8orf33, C8orf58, CA10, CA12, CA4, CABLES1, CACNA1A, CACNA1D, CACNB4, CACYBP, CADM3, CADPS2, CALCRL, CALHM4, CALM1, CAMK2A, CAMK2N1, CAP2, CAPN12, CAPN14, CAPN15, CARD10, CARD16, CARF, CARMIL1, CARMIL2, CARNS1, CARS1, CASP1, CATSPER2, CATSPERB, CBX2, CBY2, CCDC127, CCDC13, CCDC170, CCDC28A, CCDC85A, CCDC88C, CCDC91, CCDC97, CCNB1IP1, CCND1, CCND2, CCNG2, CCNY, CCR7, CCRL2, CCSAP, CD163L1, CD200R1, CD209, CD2BP2, CD300LG, CD36, CD63, CD83, CDC42, CDC42EP1, CDC50B, CDCA7L, CDH6, CDK17, CDK19, CDK2, CDK9, CDKN1B, CDKN2B, CDO1, CDR2, CDR2L, CEBPA, CELSR1, CENATAC, CEP72, CERS6, CES1, CES4A, CETN2, CETN3, CETP, CFAP263, CFAP52, CFAP58, CFD, CFDP1, CFI, CFP, CGA, CGB3, CGB5, CGB7, CGB8, CHAD, CHD2, CHI3L2, CHID1, CHKA, CHLSN, CHMP4B, CHRD, CIAO2A, CIMAP3, CITED2, CITED4, CKB, CKS2, CLC, CLCN6, CLDN1, CLDN14, CLDN16, CLDN19, CLDN6, CLDN7, CLDN9, CLEC4M, CLEC7A, CLIC1, CLIC4, CLMB, CLMN, CLN5, CLNK, CLPX, CLTCL1, CNIH4, CNN3, CNNM4, CNPPD1, CNTROB, COA1, COASY, COG3, COL17A1, COL28A1, COL2A1, COL4A5, COL8A1, COL8A2, COPZ1, CORO2A, CORO6, COX17, COX4I1, COX6C, COX7A2, COX7A2L, COX7C, CPA1, CPEB2, CPED1, CPLANE1, CPLX1, CPOX, CPT1B, CPT2, CPXM2, CRACD, CRELD2, CRKL, CROCC, CRYBG1, CSF2RB, CSHL1, CSNK1E, CSNK2A2, CSRP2, CST6, CST7, CTBP2, CTHRC1, CTLA4, CTPS2, CTSA, CTSB, CTSH, CTSK, CTSV, CTSZ, CUBN, CUL2, CX3CR1, CXCL1, CXCL10, CXCL14, CXCR4, CXCR6, CXXC1, CYB5B, CYB5R1, CYBB, CYFIP2, CYLD, CYP11A1, CYP2J2, CYP4V2, CYP8B1, CYSLTR1, CYTH3, CYTL1, CYYR1, DACT1, DACT2, DAD1, DAPK2, DAXX, DBF4, DBI, DCAF10, DCP2, DCTN1, DCUN1D3, DDA1, DDIT4L, DDR1, DDR2, DDX31, DEDD2, DEF6, DEF8, DEGS1, DEGS2, DENND1C, DENND2B, DENND4A, DEPDC5, DEPP1, DERL3, DGCR8, DGKA, DGKG, DGKI, DHX57, DIAPH1, DIMT1, DIO2, DISP1, DKK1, DLG3, DLST, DLX4, DLX5, DLX6, DMP1, DNAH11, DNAH2, DNAJB2, DNAJB6, DNAJC1, DNAJC19, DNAJC8, DNAL4, DNASE2, DNM2, DNMT3A, DOCK1, DOCK5, DOCK8, DOT1L, DPEP2, DPEP2NB, DPP7, DPRX, DPY30, DPYD, DRD4, DRG2, DSN1, DSP, DTNB, DTX4, DUSP1, DUSP23, DUSP4, DUSP5, DYNC1LI1, DYNC2H1, DYNC2I1, DYNLL1, DYNLT4, DYRK2, E2F8, EAF1, EBI3, ECHS1, ECM1, ECRG4, EDEM2, EDF1, EDNRB, EEF2K, EEPD1, EFHC1, EFHD1, EFNA1, EFNB1, EGFR, EGLN1, EGLN3, EHD3, EID1, EIF1, EIF1AD, EIF1B, EIF3C, EIF3E, EIF3H, EIF4B, EIF4EBP2, EIF4EBP3, EIF4ENIF1, EIF4H, ELF3, ELF4, ELK1, ELL2, ELMO1, ELMO3, ELOVL5, ELP3, EMC4, EMC7, EMP3, ENG, ENO1, ENO3, ENPP1, EOLA1, EOLA2, EPHA3, EPHB3, EPHB6, EPS15L1, EPS8L1, ERC2, ERGIC3, ERICH5, ERLIN1, ERLN, ERO1A, ERP29, ERP44, ERRFI1, ERV3-1, ESRP2, ESYT1, ETNK1, ETS1, ETS2, ETV5, EVA1B, EVI2A, EVL, EXOC3, EXOC8, EXOSC5, EZHIP, EZR, F13A1, F2R, F8, FABP3, FABP4, FAM110D, FAM120A, FAM120AOS, FAM168B, FAM178B, FAM180A, FAM184A, FAM20A, FAM20B, FAM219A, FAM222A, FAM3B, FAM43A, FAM78A, FANCA, FANCE, FANK1, FAP, FAT4, FBLIM1, FBLN7, FBN2, FBXL16, FBXL3, FBXO24, FBXO34, FBXO6, FBXO9, FCER1G, FCHO2, FCHSD2, FCRLB, FEM1C, FES, FEZ2, FGD6, FGF10, FGF12, FGF22, FGF7, FGFR1OP2, FHIP1A, FHL2, FKBP2, FKBP5, FKBP8, FKBP9, FKBPL, FLNB, FLRT3, FLT1, FLVCR2, FMO1, FMOD, FNBP1L, FNIP2, FOLR2, FOSL2, FOXJ2, FOXJ3, FOXN3, FOXO3, FPGS, FPR3, FRMD4A, FRRS1, FRS2, FRY, FRZB, FSAF1, FSCN2, FST, FSTL1, FSTL3, FURIN, FUT8, FUT9, FXN, FYN, FZD1, FZD7, G3BP2, GAB2, GABARAPL1, GABRA3, GABRA4, GABRB1, GABRR1, GADD45G, GALE, GALK1, GALNT11, GALNT12, GALNT14, GALNT2, GALNT3, GALNT7, GAN, GAPDH, GAR1, GAS2L1, GASK1A, GASK1B, GAST, GATA3, GATAD1, GBA1, GBE1, GBP1, GCA, GCH1, GCLM, GCNT1, GDA, GDF7, GDI2, GDPD1, GDPD3, GFOD2, GGA3, GGCX, GGTA1, GH1, GIMAP6, GLA, GLDN, GLIS3, GLMP, GLRX, GLUD1, GM2A, GMDS, GMNN, GNA12, GNA14, GNAI3, GNB1L, GNG2, GNL1, GNPTG, GORASP2, GOT1, GPAT3, GPAT4, GPATCH11, GPCPD1, GPIHBP1, GPLD1, GPNMB, GPR146, GPR155, GPR157, GPR17, GPR20, GPR34, GPR68, GPR85, GPR87, GPRC5B, GPS2, GPT, GPT2, GPX3, GRAMD1B, GRAMD1C, GRB10, GRB14, GRB2, GREM2, GRHL1, GRHL3, GRIA4, GRID2IP, GRIK4, GRIN2D, GRIN3B, GRK3, GRN, GSTA3, GSTK1, GSTM3, GSTZ1, GTF2A2, GTPBP2, GTPBP6, GUCA2A, GUCY1A2, H1-0, H2AC6, H2AZ1, H2BC4, H3C12, H4C16, H4C8, HAAO, HACD2, HACL2, HADHA, HAS3, HAUS7, HAX1, HBE1, HDAC7, HDGF, HDHD5, HECTD3, HEG1, HERC5, HERPUD1, HEXB, HEXIM1, HEY1, HFE, HIC2, HIGD1A, HIGD1B, HILPDA, HK1, HK2, HLA-E, HLF, HMCES, HMGB2, HMGB3, HMGN3, HMOX1, HNRNPA0, HNRNPA1, HNRNPC, HNRNPLL, HOMER3, HOXC4, HPCAL1, HPGDS, HPS3, HS1BP3, HSBP1, HSD11B1, HSD17B1, HSD3B2, HSPA1A, HSPA1B, HSPA2, HSPG2, HTRA1, HTRA4, HYCC1, IBTK, ICA1, ICAM1, ICE1, ICOSLG, IDE, IDH2, IDNK, IER2, IER3, IFIT1, IFIT2, IFIT3, IFT25, IGBP1, IGF2R, IGFBP5, IGSF3, IGSF6, IGSF8, IKBKB, IL12RB2, IL1RAP, IL1RAPL2, IL20RA, IL27, IL27RA, IL2RB, IL2RG, IL32, IL33R, IL36RN, IL4I1, IL6R, ILRUN, IMPDH2, ING5, INHA, INHBA, INSIG1, INSL4, IP6K2, IPMK, IPPK, IQCN, IQGAP2, IQGAP3, IRAG1, IRAK2, IRF2BP2, IRF6, IRF7, IRS1, IRS2, ISCA2, ISM2, ITGA5, ITIH3, ITM2A, ITPKB, ITPR3, ITPRID2, ITSN2, JHY, JPH2, JPT1, JPT2, JUP, KANSL1L, KARS1, KATNIP, KBTBD7, KBTBD8, KCNA7, KCNC4, KCNE1, KCNIP4, KCNJ5, KCNK1, KCNMB3, KCNT1, KCP, KCTD17, KCTD2, KCTD3, KCTD4, KCTD5, KCTD9, KDM1A, KDM3A, KEAP1, KEL, KGD4, KHDRBS3, KIAA0513, KIAA0753, KIAA1217, KIAA1549, KIAA1549L, KIAA1671, KIF17, KIF21B, KIF2A, KIT, KL, KLC2, KLF11, KLF16, KLF3, KLF4, KLHDC9, KLHL42, KLHL8, KLRD1, KLRG2, KMT2E, KMT5A, KRT15, KRT17, KRT19, KRT7, KYAT1, L1CAM, LACC1, LAGE3, LAMA4, LAMA5, LAMC2, LAMP1, LASP1NB, LBH, LCMT1, LCP1, LDAF1, LDHA, LDLR, LEKR1, LENG8, LEP, LEPROTL1, LFNG, LGALS3BP, LGALS8, LGI2, LGI4, LHB, LHFPL2, LIFR, LIG4, LIMCH1, LIMD1, LIMK1, LIMS1, LIN7A, LIX1, LMAN2L, LMBR1L, LMBRD1, LMCD1, LONRF1, LONRF2, LOXHD1, LRATD2, LRFN3, LRFN4, LRG1, LRIG3, LRP3, LRRC1, LRRC27, LRRC32, LRRC37A3, LRRC37B, LRRC58, LRRC8A, LRRK2, LRRN3, LRRTM2, LSM1, LSMEM2, LSP1, LSS, LST1, LTBP1, LTBP2, LTBP4, LTF, LUC7L2, LURAP1, LY6D, LYN, LYPD6, LYPLA2, LYRM1, LYVE1, LZIC, MACROH2A2, MAD2L2, MAFA, MAFF, MAGEA10, MAGOH, MAML2, MAN1A1, MAN1B1, MAN1C1, MAOB, MAP1LC3C, MAP1S, MAP3K8, MAP3K9, MAP4K3, MAP6, MAP7D3, MAPK8, MAPK8IP2, MAPKAPK2, MARK1, MASP1, MATN2, MAX, MBD1, MBD2, MBNL3, MBTPS2, MCC, MCCC2, MCF2L, MDH1, ME3, MED12L, MED13L, MED21, MED28, MED31, MED4, MEF2A, MEGF10, MEGF6, MELK, MERTK, MESD, METTL4, METTL6, METTL9, MFAP1, MFAP2, MFAP5, MFF, MFHAS1, MGAT3, MGAT5, MGST2, MGST3, MICAL1, MICAL3, MICU3, MID1, MIIP, MINPP1, MKNK1, MLLT1, MLX, MMD, MME, MMP14, MMP15, MMP23B, MOB3A, MOB3C, MORC2, MORC4, MORF4L1, MORF4L2, MOSPD1, MOXD1, MPDU1, MPEG1, MPRIP, MRC1, MRI1, MROH8, MRPL15, MRPL41, MRPL51, MRPL52, MRPL54, MRPS11, MRPS18A, MRPS26, MRPS30, MRPS33, MRS2, MS4A15, MS4A7, MSRB1, MSRB3, MT1F, MT2A, MTA1, MTHFD1L, MTMR4, MTNR1B, MTSS2, MTUS1, MTX1, MUC15, MUC4, MVP, MX1, MXD1, MXI1, MXRA5, MYCBP, MYCN, MYCT1, MYL9, MYO15A, MYO9A, MYOCD, MYOF, MZT1, NAALADL2, NANS, NARF, NAT1, NAV2, NBAS, NBPF3, NBPF9, NCAPD2, NCEH1, NCF4, NCKIPSD, NCMAP, NCOA4, NCOR2, NCS1, NCSTN, NDE1, NDEL1, NDFIP2, NDRG1, NDRG4, NDUFA1, NDUFAF2, NDUFB4, NDUFS5, NEBL, NECAP2, NECTIN4, NEDD9, NEGR1, NEK11, NEK6, NEK8, NEU1, NEURL1, NEURL1B, NEXMIF, NF2, NFATC4, NFE2L2, NFIL3, NFKB1, NFYB, NHERF2, NHSL3, NIM1K, NIPAL3, NIPSNAP2, NKD2, NKIRAS1, NKRF, NLRP2, NME6, NMNAT2, NMT2, NMUR1, NNAT, NOD1, NOD2, NOL3, NOS1AP, NOS2, NOTCH4, NOVA2, NOX4, NOXA1, NPC2, NPEPPS, NPFFR2, NPIPB6, NPM1, NPR3, NQO2, NR1D2, NR2C1, NR4A3, NR6A1, NRCAM, NRIP1, NRK, NRN1, NRSN2, NRXN2, NSL1, NSMCE2, NT5E, NTF4, NTN1, NUCB2, NUP210L, NUPR1, NVL, OAF, OAS1, OAS2, OAS3, OBSCN, OCEL1, OCRL, ODAPH, OGN, OLFML1, OLFML3, OPRK1, OPTC, OPTN, OR9A2, OS9, OSR1, OSTM1, OTUD1, OVGP1, OXER1, OXGR1, OXSR1, P2RY14, P2RY2, P3H2, P4HA1, P4HA2, PABIR1, PACS1, PADI1, PALLD, PAM, PAPOLA, PAPPA2, PAQR7, PARD3, PARD6B, PASK, PAWR, PBLD, PC, PCED1A, PCLO, PCOLCE, PCP4L1, PCTP, PDCD4, PDCD6, PDE1C, PDE4D, PDE5A, PDE6G, PDE7B, PDE9A, PDIA4, PDIA5, PDK2, PDLIM2, PDLIM7, PDZD7, PDZRN3, PEA15, PEG3, PER3, PFDN6, PFKFB3, PFKFB4, PFKL, PFKP, PGAM1, PGAP6, PGBD2, PGK1, PGR, PHACTR2, PHAF1, PHB1, PHETA1, PHF10, PHF5A, PHKA2, PHPT1, PHYHD1, PHYHIP, PID1, PIGG, PIGS, PIGX, PIK3AP1, PIK3CB, PIK3R1, PINX1, PIP5K1B, PIP5K1C, PIP5KL1, PJA1, PKD1L2, PKD2, PKM, PLA2G4A, PLAAT3, PLAAT4, PLAC1, PLAC8, PLBD1, PLCB1, PLCB3, PLCXD2, PLD5, PLEKHA2, PLEKHA6, PLEKHF1, PLEKHF2, PLEKHH2, PLEKHM3, PLGRKT, PLIN2, PLLP, PLOD2, PLPP3, PLPP5, PLPP6, PLVAP, PLXDC1, PLXDC2, PLXNB1, PLXNC1, PM20D2, PMEL, PNKD, PODNL1, PODXL, POFUT4, POLR2H, POLR2J, POMP, PON3, PORCN, POSTN, PPARG, PPFIA4, PPFIBP1, PPIB, PPIL2, PPIL3, PPIL4, PPIP5K2, PPL, PPP1CC, PPP1R12C, PPP1R15A, PPP1R16B, PPP1R18, PPP1R1C, PPP1R3C, PPP1R3G, PPP2R3A, PPP2R5A, PPP3R1, PPT2, PRCD, PRDM8, PRDX1, PRDX5, PRDX6, PREP, PREX1, PRKAA2, PRKAB2, PRKD3, PROCA1, PROCR, PROM1, PROM2, PRRG1, PRRG3, PRSS12, PRSS22, PRSS27, PRX, PRXL2A, PSG2, PSG3, PSG7, PSMC3IP, PSME1, PSMG2, PTBP3, PTCH1, PTDSS2, PTGDS, PTGES, PTGES3, PTK2B, PTMA, PTPN12, PTPN13, PTPN3, PTPRA, PTPRD, PTPRQ, PTPRU, PTTG1IP, PURB, PYGL, QKI, QPCT, RAB13, RAB15, RAB17, RAB1A, RAB21, RAB33B, RAB3B, RAB3IL1, RAB8B, RABGAP1L, RAD50, RAD51B, RALB, RALGAPA2, RALGPS1, RANBP10, RANBP2, RAP1A, RAP1GAP2, RAPGEF3, RAPSN, RARRES1, RARRES2, RASA2, RASAL1, RASD1, RASEF, RASGRF2, RASL10A, RASL11B, RASSF7, RASSF8, RAVER1, RBCK1, RBFOX2, RBM22, RBP3, RCAN1, RCAN3, RCC1, RCOR1, RDH10, RDH11, RDH13, REEP2, RELB, RELL1, RELT, REN, REPS2, REXO1, RFK, RFLNB, RGN, RGS11, RGS16, RHBDD3, RHCG, RHOA, RHOBTB1, RHOBTB3, RHOD, RHOU, RILPL2, RIMKLA, RIMS3, RIOK1, RMC1, RMDN3, RMND5A, RNASE1, RNASE7, RNASEH2C, RNF122, RNF125, RNF141, RNF150, RNF168, RNF170, RNF185, RNF222, RNF223, RNF44, RNF5, RP1, RPA3, RPAP2, RPL10A, RPL11, RPL12, RPL14, RPL15, RPL18A, RPL21, RPL22, RPL22L1, RPL23, RPL24, RPL27, RPL27A, RPL29, RPL31, RPL32, RPL34, RPL35, RPL35A, RPL36, RPL36AL, RPL37, RPL37A, RPL38, RPL4, RPL5, RPL6, RPL7, RPL7A, RPL9, RPLP1, RPLP2, RPN1, RPRD1B, RPS11, RPS13, RPS14, RPS16, RPS17, RPS20, RPS21, RPS24, RPS25, RPS27, RPS27A, RPS27L, RPS3, RPS3A, RPS6, RPS6KA6, RPS7, RPS8, RRAD, RRAGC, RS1, RSL24D1, RSPH14, RSPH6A, RSPRY1, RTEL1, RTF2, RTN3, RUBCN, RUBCNL, RUNDC3B, RUSC2, RUVBL2, RXYLT1, RYR1, S100A10, S100A6, SACK1B, SACK1H, SARAF, SASH1, SAT1, SAXO3, SBF2, SBSPON, SCAF1, SCAMP3, SCAPER, SCARB1, SCARF2, SCD, SCIN, SCMH1, SCN11A, SCN1B, SCN4B, SCN9A, SCOC, SCUBE2, SDC2, SDC3, SDC4, SDF2, SDR42E1, SEC11A, SEC14L1, SEC22B, SEC22C, SEC23A, SEC61G, SELENOK, SELENOO, SELP, SEMA4B, SEMA4C, SEPTIN10, SEPTIN11, SEPTIN3, SERAC1, SERPINB1, SERPINB10, SERPINB9, SERPINE1, SERPING1, SESN3, SF3B3, SF3B6, SFI1, SFMBT1, SFN, SFR1, SFXN3, SGK2, SGPP2, SH2B3, SH2D3A, SH3BP4, SH3BP5, SH3PXD2A, SH3PXD2B, SH3RF1, SH3TC2, SHC3, SHISA4, SHROOM3, SIGLEC6, SIK2, SIK3, SIPA1L1, SIRAL2, SIRPA, SIRT1, SIRT5, SIX5, SKIC8, SKIDA1, SLAMF1, SLC10A3, SLC11A1, SLC16A1, SLC16A10, SLC16A3, SLC16A4, SLC17A5, SLC18B1, SLC19A2, SLC1A1, SLC1A3, SLC20A1, SLC22A11, SLC22A23, SLC23A1, SLC23A2, SLC25A18, SLC25A19, SLC25A20, SLC25A27, SLC25A30, SLC25A33, SLC25A35, SLC25A36, SLC25A4, SLC25A40, SLC25A43, SLC26A11, SLC26A6, SLC27A4, SLC28A1, SLC2A1, SLC2A12, SLC2A3, SLC2A4RG, SLC2A5, SLC2A8, SLC2A9, SLC35A2, SLC35F2, SLC37A2, SLC38A3, SLC38A9, SLC39A14, SLC40A1, SLC44A3, SLC44A5, SLC45A3, SLC45A4, SLC4A11, SLC4A7, SLC5A11, SLC60A1, SLC60A2, SLC6A17, SLC6A2, SLC6A6, SLC6A8, SLC7A4, SLC9A9, SLCO2A1, SLCO2B1, SLCO4A1, SMAD7, SMAP1, SMARCA1, SMARCA2, SMARCA5, SMIM29, SMIM3, SMIM43, SMIM5, SMOX, SMPDL3A, SMUG1, SNAPC1, SND1, SNRPC, SNRPD2, SNRPE, SNRPG, SNTB1, SNX11, SNX18, SNX22, SNX3, SNX33, SNX5, SNX6, SNX9, SOD1, SOFU1, SORBS3, SOWAHC, SOX13, SP5, SPAG1, SPAG4, SPATA9, SPDYA, SPDYE3, SPEF2, SPEG, SPICE1, SPIDR, SPIN4, SPON1, SPOUT1, SPP1, SPPL3, SPRY3, SPRY4, SPTBN5, SPTLC3, SPX, SREBF1, SRGAP2, SRI, SRPK1, SRPK2, SRPX2, SRSF3, SRSF5, SRSF9, SSBP4, SSR1, ST18, ST6GALNAC1, ST6GALNAC3, ST8SIA4, ST8SIA6, STAC3, STAT5A, STAT6, STBD1, STC1, STC2, STEAP4, STIM2, STK11IP, STK17B, STK24, STMN1, STMN3, STOML2, STON2, STRADA, STRIP2, STX6, STYK1, STYXL2, SUB1, SUGP2, SULF1, SUN2, SURF2, SUV39H1, SWAP70, SYDE1, SYF2, SYN3, SYNC, SYNJ2BP, SYNPO2L, SYS1, SYT1, SYT17, SYT7, TAB3, TACC1, TAF1B, TAF3, TAF6, TANK, TAP1, TAPBP, TBC1D10C, TBC1D2, TBC1D22A, TBC1D30, TC2N, TCAF2, TCEAL1, TCEAL4, TCEAL8, TCEAL9, TCF21, TCF7L2, TCIM, TCN2, TDP1, TDRD3, TECTA, TENM4, TESK2, TET1, TET3, TEX14, TFPI2, TGM1, THEM5, THSD4, THSD7A, THY1, TIAM1, TIE1, TIMD4, TIMP1, TIMP3, TIPE1, TJP2, TLCD1, TLCD5, TLE6, TLNRD1, TLR3, TLR7, TM2D1, TM2D2, TM2D3, TM9SF2, TM9SF3, TMC5, TMCO1, TMEM101, TMEM107, TMEM109, TMEM128, TMEM131, TMEM132A, TMEM139, TMEM141, TMEM14C, TMEM168, TMEM176A, TMEM176B, TMEM179B, TMEM181, TMEM185A, TMEM208, TMEM225B, TMEM255B, TMEM258, TMEM259, TMEM268, TMEM273, TMEM38B, TMEM45A, TMEM50A, TMEM59, TMEM62, TMEM70, TMEM8B, TMEM91, TMPO, TMPRSS11F, TMPRSS2, TMPRSS6, TMTC4, TMX1, TNC, TNFAIP8, TNFRSF10D, TNFRSF11A, TNIP2, TNKS2, TNMD, TNNI2, TNNT1, TNR, TOB2, TOM1L1, TOMM7, TOR1B, TP53I13, TPBG, TPD52L2, TPI1, TPP1, TPPP, TPRG1L, TPST1, TPT1, TRABD, TRAF1, TRAF3, TRAFD1, TRAK1, TREM1, TRIL, TRIM14, TRIM24, TRIM25, TRIM40, TRIM45, TRIM56, TRIM62, TRIM71, TRIML2, TRIP10, TRIP4, TRMT112, TRMT9B, TRPV4, TSGA10, TSLIG3C, TSPAN1, TSPAN10, TSPAN11, TSPAN13, TSPO2, TSPYL2, TSSK3, TSSK6, TTC1, TTC33, TTC39A, TTLL4, TUBB, TUBB3, TUBG2, TVP23A, TVP23B, TXK, TXNIP, TXNL4B, TYMP, TYRO3, TYROBP, U2AF1, UBA5, UBALD1, UBALD2, UBAP1, UBASH3B, UBE2B, UBE2D2, UBE2E1, UBE2K, UBE2N, UBE2Q2, UBE2Z, UBR1, UFSP1, UGCG, UGP2, ULK1, ULK4, UNC119, UNC5CL, UNG, UPB1, UQCR10, UQCRH, USP18, USP27X, USP28, USP31, VAC14, VANGL2, VASH2, VAT1, VCAM1, VEGFA, VEGFC, VIT, VMA22, VNN1, VPS25, VSIG10L, VTCN1, VTI1B, VTN, VWA5A, VXN, WBP2, WDFY2, WDR33, WDR43, WDR64, WDR82, WDR86, WDR89, WFDC1, WFIKKN1, WHRN, WNK3, WNT2, WRAP53, WWC3, WWP2, XAGE3, XK, XKR6, XPA, XRRA1, YEATS2, YIPF3, YOD1, YPEL4, ZBTB1, ZBTB20, ZBTB33, ZBTB4, ZBTB47, ZC2HC1A, ZCCHC2, ZDHHC14, ZDHHC21, ZDHHC24, ZDHHC9, ZFAND3, ZFAND5, ZFP3, ZFP36L1, ZFP62, ZFP69, ZFP90, ZFYVE21, ZFYVE26, ZMAT1, ZMAT2, ZMIZ1, ZMYND11, ZMYND8, ZNF114, ZNF133, ZNF135, ZNF175, ZNF195, ZNF273, ZNF286A, ZNF317, ZNF319, ZNF331, ZNF350, ZNF362, ZNF37A, ZNF395, ZNF414, ZNF428, ZNF432, ZNF441, ZNF462, ZNF467, ZNF469, ZNF488, ZNF517, ZNF544, ZNF555, ZNF616, ZNF628, ZNF662, ZNF669, ZNF677, ZNF703, ZNF75A, ZNF76, ZNF761, ZNF765, ZNF787, ZNF791, ZNF827, ZNF837, ZNF841, ZNF843, ZNF844, ZNF845, ZNF860, ZNF891, ZNFX1, ZPR1, ZSWIM5
Column: thnov11p5028s10.xlsx-Sheet2-Unnamed_3
Caption: Supplementary table 8  Click here for additional data file

Genes (10): BCL6, E2F1, HIF1A, HOXD11, IRF4, MITF, PRDM1, RELA, TEAD2, TGIF2
Column: thnov11p5028s10.xlsx-Sheet3-Table_S8_Enriched_TF-Target_Network
Caption: Supplementary table 8  Click here for additional data file

Genes (9): HOXD11, IRF1, LHX3, NKX2-5, ONECUT1, POU5F1, PRDM14, SOX17, SOX21
Column: thnov11p5028s10.xlsx-Sheet4-Unnamed_1; thnov11p5028s10.xlsx-Sheet5-Table_S8_Enriched_TF-Target_Network
Caption: Supplementary table 8  Click here for additional data file

Genes (289): ABHD6, ACACB, ACKR1, ACP3, ACSL1, ACTN1, ADAMTS3, ADAMTSL4, ADGRF5, ADGRL3, AIDA, AIF1L, ANKRD37, ARB2A, ARHGAP31, ARHGEF15, ARL4A, ARNT2, ARVCF, ATP1B1, BCL6B, BHLHE40, BLCAP, BMP2, BST2, BTNL9, C1QB, C1QTNF2, C1orf21, C8orf33, C8orf58, CA10, CA12, CABLES1, CAPN12, CBX2, CCNB1IP1, CCND3, CCNY, CD300LG, CD36, CD74, CDCP1, CDR2, CEP83, CERS6, CHI3L2, CHLSN, CKS2, CLIC1, CNKSR3, CRACD, CRHBP, CX3CL1, CXCL16, CYYR1, DACT2, DGKG, DKK1, DLX5, DTNB, DUSP1, EDNRB, EEPD1, EFNB1, EFNB2, EHD3, EMP2, ENO1, ERG, FABP4, FAM110D, FCGR3A, FCN3, FGF12, FKBP5, FLNB, FLT1, FOSL1, FOXO1, FRZB, FSTL3, FYN, FZD1, GALNT15, GAPDH, GAST, GBGT1, GCH1, GCLM, GGT5, GIMAP6, GJA4, GPER1, GPIHBP1, GPR87, GPT2, GPX3, GRB10, GRB14, HDHD5, HECTD3, HEY1, HLA-DMB, HLA-DPA1, HLA-DPB1, HLA-DQA1, HLA-DRA, HLA-DRB1, HLA-E, HMGCS2, HPCAL1, HSPA2, HTRA4, IFIT1, IFITM1, IGFBP5, IGSF21, IGSF8, IL17RA, IL32, IL33R, IL4R, ITGA10, ITPKB, JPH2, KCNK1, KHDRBS3, KIAA1549, KIAA1671, KLF11, KLF3, KYAT1, L1CAM, LDHA, LEP, LEPROTL1, LGI4, LMBR1L, LMCD1, LOX, LPAR1, LPAR6, LRFN4, LRRC32, LSS, MAP3K6, MCF2L, MEF2A, MERTK, MFAP2, MFSD11, MGST3, MICAL2, MME, MMP14, MORF4L2, MSRB1, MT2A, MTX1, MX1, NAT1, NBPF3, NCKIPSD, NDUFS7, NECAP2, NEURL1B, NFIL3, NFYB, NHERF2, NMNAT2, NNAT, NNMT, NOTCH4, NOVA2, NPR1, NR1D2, NRCAM, OAS2, P4HA1, PCDHGA10, PCGF3, PDE3B, PDE6G, PDE9A, PEA15, PFKP, PINX1, PITPNC1, PKM, PLA2G4A, PLEKHA2, PLEKHM3, PLXNC1, PNKD, PODXL, PON2, PPARGC1B, PPP1R16B, PPP1R18, PPP1R1C, PRDX6, PREP, PREX1, PRKAR2B, PRX, PTPN13, PTPN18, PTPRQ, RAB8B, RAPGEF3, RELL1, RELT, RGS3, RHBDF2, RILPL2, RNF125, RPL35, RSPH6A, SAE1, SASH1, SCN7A, SDC3, SEC14L1, SERPINE1, SH3PXD2A, SHMT2, SLC26A6, SLC2A3, SLC38A3, SLC39A14, SLC6A8, SMIM3, SMOX, SMPDL3A, SNX3, SNX33, SOD2, SOX13, SOX15, SPAG4, SPARCL1, SPOCK2, SRGN, ST18, STAT3, SV2B, SYT12, TAP1, TCEAL9, TCIM, TCN2, TENM4, THBS1, THEM6, TIE1, TIMP1, TLCD5, TMEM132A, TMEM255B, TMEM45A, TMIGD3, TMPO, TMX1, TNFRSF1B, TNMD, TOX2, TPBG, TRIM14, TRIM27, TRIM45, TTC39A, UBE2E1, UGCG, UGP2, UNKL, USB1, USP18, USP27X, VCAM1, VEGFA, VEGFC, YBX1, ZBTB16, ZDHHC9, ZFP36L1, ZMYND8, ZNF114, ZNF467
Column: thnov11p5028s10.xlsx-Sheet5-Unnamed_2
Caption: Supplementary table 8  Click here for additional data file

Genes (288): ABHD6, ACACB, ACKR1, ACP3, ACSL1, ACTN1, ADAMTS3, ADAMTSL4, ADGRF5, ADGRL3, AIDA, AIF1L, ANKRD37, ARB2A, ARHGAP31, ARHGEF15, ARL4A, ARNT2, ARVCF, ATP1B1, BCL6B, BHLHE40, BLCAP, BMP2, BST2, BTNL9, C1QB, C1QTNF2, C1orf21, C8orf33, C8orf58, CA10, CA12, CABLES1, CAPN12, CBX2, CCNB1IP1, CCND3, CCNY, CD300LG, CD36, CD74, CDCP1, CDR2, CEP83, CERS6, CHI3L2, CHLSN, CKS2, CLIC1, CNKSR3, CRACD, CRHBP, CX3CL1, CXCL16, CYYR1, DACT2, DGKG, DKK1, DLX5, DTNB, DUSP1, EDNRB, EEPD1, EFNB1, EFNB2, EHD3, EMP2, ENO1, ERG, FABP4, FAM110D, FCGR3A, FCN3, FGF12, FKBP5, FLNB, FLT1, FOSL1, FOXO1, FRZB, FSTL3, FYN, FZD1, GALNT15, GAPDH, GAST, GBGT1, GCH1, GCLM, GGT5, GIMAP6, GJA4, GPER1, GPIHBP1, GPR87, GPT2, GPX3, GRB10, GRB14, HDHD5, HECTD3, HEY1, HLA-DMB, HLA-DPA1, HLA-DPB1, HLA-DQA1, HLA-DRA, HLA-DRB1, HLA-E, HMGCS2, HPCAL1, HSPA2, HTRA4, IFIT1, IFITM1, IGFBP5, IGSF21, IGSF8, IL17RA, IL32, IL33R, IL4R, ITGA10, ITPKB, JPH2, KCNK1, KHDRBS3, KIAA1549, KIAA1671, KLF11, KLF3, KYAT1, L1CAM, LDHA, LEP, LEPROTL1, LGI4, LMBR1L, LMCD1, LOX, LPAR1, LPAR6, LRFN4, LRRC32, LSS, MAP3K6, MCF2L, MEF2A, MERTK, MFAP2, MFSD11, MGST3, MICAL2, MME, MMP14, MORF4L2, MSRB1, MT2A, MTX1, MX1, NAT1, NBPF3, NCKIPSD, NDUFS7, NECAP2, NEURL1B, NFIL3, NFYB, NHERF2, NMNAT2, NNAT, NNMT, NOTCH4, NOVA2, NPR1, NR1D2, NRCAM, OAS2, P4HA1, PCDHGA10, PCGF3, PDE3B, PDE6G, PDE9A, PEA15, PFKP, PINX1, PITPNC1, PKM, PLA2G4A, PLEKHA2, PLEKHM3, PLXNC1, PNKD, PODXL, PON2, PPARGC1B, PPP1R16B, PPP1R18, PPP1R1C, PRDX6, PREP, PREX1, PRKAR2B, PRX, PTPN13, PTPN18, PTPRQ, RAB8B, RAPGEF3, RELL1, RELT, RGS3, RHBDF2, RILPL2, RNF125, RPL35, RSPH6A, SAE1, SASH1, SCN7A, SDC3, SEC14L1, SERPINE1, SH3PXD2A, SHMT2, SLC26A6, SLC2A3, SLC38A3, SLC39A14, SLC6A8, SMIM3, SMOX, SMPDL3A, SNX3, SNX33, SOX13, SOX15, SPAG4, SPARCL1, SPOCK2, SRGN, ST18, STAT3, SV2B, SYT12, TAP1, TCEAL9, TCIM, TCN2, TENM4, THBS1, THEM6, TIE1, TIMP1, TLCD5, TMEM132A, TMEM255B, TMEM45A, TMIGD3, TMPO, TMX1, TNFRSF1B, TNMD, TOX2, TPBG, TRIM14, TRIM27, TRIM45, TTC39A, UBE2E1, UGCG, UGP2, UNKL, USB1, USP18, USP27X, VCAM1, VEGFA, VEGFC, YBX1, ZBTB16, ZDHHC9, ZFP36L1, ZMYND8, ZNF114, ZNF467
Column: thnov11p5028s10.xlsx-Sheet5-Unnamed_3
Caption: Supplementary table 8  Click here for additional data file

Genes (7): HOXD11, LHX3, NKX2-5, ONECUT1, POU5F1, SOX17, SOX21
Column: thnov11p5028s10.xlsx-Sheet6-Table_S8_Enriched_TF-Target_Network
Caption: Supplementary table 8  Click here for additional data file

Paper: PMC7978310 (part 2 of 6)
